Paper: PMC12374810
Source: Rummagene, which extracts columns of genes from supplementary tables. Genes are given as human symbols even where the study used another organism, and not in the table's order.

Column: ijbsv21p4736.nxml-Table_4-GPCR_Name
Genes (18): CXCR4, PTGER4, FFAR4, FFAR2, ADORA2B, GPR84, MC1R, CCR5, MC3R, FFAR1, CXCR2, CCR2, CXCR3, GPBAR1, GPR4, AGTR1, GLP1R, PTGER1
